Paper: PMC12060066
Gene lists read by software from the paper's tables and supplementary files (Rummagene). Names were converted to human gene symbols, whatever the organism studied; row order is not kept.

Column: iovs-66-5-7.nxml-Table_1-Ortholog_Human
Genes (12): ABHD17B, FSD2, GALNT9, GTPBP10, IK, KRT80, RGS2, SCAMP2, SLC30A7, TENM4, TRIM39, VWA5A

Column: iovs-66-5-7.nxml-Table_2-Gene
Genes (7): GTPBP10, IK, RGS2, SCAMP2, SLC30A7, TENM4, VWA5A

Column: iovs-66-5-7.nxml-Table_3-Unnamed_3
Genes (6): FSD2, KRT80, RGS2, SLC30A7, SPRR1A, TRIM39

Column: iovs-66-5-7.nxml-Table_3-Unnamed_4
Genes (13): ABHD17B, FSD2, GALNT9, GTPBP10, IK, KRT80, RGS2, SCAMP2, SLC30A7, SPRR1A, TENM4, TRIM39, VWA5A

Column: iovs-66-5-7.nxml-Table_3-Unnamed_5
Genes (11): ABHD17B, FSD2, GALNT9, GTPBP10, IK, RGS2, SCAMP2, SLC30A7, TENM4, TRIM39, VWA5A
